Paper: PMC9590128
Gene lists read by software from the paper's tables and supplementary files (Rummagene). Names were converted to human gene symbols, whatever the organism studied; row order is not kept.

Column: 12859_2022_4987_MOESM1_ESM.docx-2-Gene_Set_names
Caption: conducting genome-wide analysis (case-only or case–control). An overview of CLIN_SKAT is illustrated in Fig. **1**  Additional file 1: Table S1. List of functions and corresponding GitHub links. Table S2. Complete list of gene sets from MsigDb to be used in function: relate2GeneDisease, for obtaining pathway analysis results. Table S3. Details of global populations for calculating weights to be utilized in case–control analysis. Figure S1. CLIN_SKAT gene plots. Bar plots depicting P value of each of the significant genes obtained after CLIN_SKAT analysis. Figure S2. Power plots comparing CLIN_SKAT and SKAT. (a) CLIN_SKAT used 4000 SNPs and SKAT used 600 K SNPs, (b) power comparison only for SNPs reported in Chr22
Genes (7): C4A C5 C6 FUT1 C2 C3 C7

Column: 12859_2022_Article_4987.nxml--Gender
Caption: are required for running the functional_analysis function, (a) a phenotype file in.csv format (Table **2**)  Input and output file formats for function, functional_analysis in CLIN_SKATG1G2G3G4G5G6G7G8G9G10
Genes (6): PRB3 BAG6 GPANK1 CLIC1 C6orf47 MSH5
